Source: Rummagene, which extracts columns of genes from supplementary tables. Genes are given as human symbols even where the study used another organism, and not in the table's order.

Genes (18): CD36, CD40, CD40LG, CD63, CD9, CXCR3, CXCR4, CXCR5, GP9, ITGA2B, ITGB1, ITGB3, LAMP1, PECAM1, SELL, TLR1, TLR2, TLR4
Column: Table1.docx-0-Antigen

Paper: PMC12149196
